Paper: PMC6135805 (part 3 of 4)
Source: Rummagene, which extracts columns of genes from supplementary tables. Genes are given as human symbols even where the study used another organism, and not in the table's order.

Column: 41467_2018_5853_MOESM4_ESM.xlsx-4_426_potential_PPI-Unnamed_31
Caption: were aligned, normalized, and analyzed with standard statistical methods. We found a total of **2**  Supplementary Data 1
Genes (44): FOXRED1, FPR1, FRMD1, FRMD4A, FSCN1, FST, FSTL3, FTH1, FTL, FTO, FTSJ1, FUBP1, FUBP3, FUCA2, FUS, FUZ, FYN, FYTTD1, G3BP1, G3BP2, G6PD, GAA, GAB2, GABARAP, GABARAPL1, GABARAPL2, GABBR1, GABRB1, GADD45A, GADD45B, GADD45GIP1, GAK, GALE, GALK2, GALNT12, GALNT6, GAN, GANAB, GAPDH, GAPDHS, GAPVD1, GAR1, GART, MRM2

Column: 41467_2018_5853_MOESM4_ESM.xlsx-4_426_potential_PPI-Unnamed_32
Caption: were aligned, normalized, and analyzed with standard statistical methods. We found a total of **2**  Supplementary Data 1
Genes (44): GAS2L1, GAS7, GATA3, GATAD1, GBA1, GBP1, GBP2, GC, GCDH, GCH1, GCN1, GDA, GDAP1, GDE1, GDI1, GDI2, GDNF, GDPD1, GDPGP1, GEM, GEMIN7, GFAP, GFER, GFI1B, GFM1, GFPT1, GFRA1, GGCX, GHITM, GIGYF2, GINS2, GINS3, GINS4, GIPC2, GIPC3, GJA1, GK2, GKAP1, GLB1, GLB1L2, GLB1L3, GLI2, GLIPR1, NIPSNAP2

Column: 41467_2018_5853_MOESM4_ESM.xlsx-4_426_potential_PPI-Unnamed_33
Caption: were aligned, normalized, and analyzed with standard statistical methods. We found a total of **2**  Supplementary Data 1
Genes (45): COLGALT1, COLGALT2, GLIS3, GLO1, GLOD4, GLRX3, GLS, GLT8D2, GLUD1, GLUL, GM2A, GMEB1, GMEB2, GMNN, GMPPB, GMPS, GNA12, GNA15, GNAI1, GNAI2, GNAI3, GNAO1, GNAQ, GNAS, GNAZ, GNB1, GNB2, GNRH1, GNS, GOLT1B, GOPC, GORASP1, GOT1, GOT1L1, GOT2, GP1BA, GP1BB, GP5, GP9, GPC1, GPC3, GPD1L, GPI, GPKOW, RACK1

Column: 41467_2018_5853_MOESM4_ESM.xlsx-4_426_potential_PPI-Unnamed_34
Caption: were aligned, normalized, and analyzed with standard statistical methods. We found a total of **2**  Supplementary Data 1
Genes (44): ADGRG5, C5AR2, GPLD1, GPN1, GPR37, GPR50, GPR6, GPRC5A, GPS1, GPT, GPT2, GPX4, GPX7, GRAMD2B, GRB2, GRHL2, GRIA1, GRIA2, GRIK5, GRIPAP1, GRK5, GRM1, GRM7, GRN, GRPEL1, GSDMB, GSK3B, GSN, GSPT1, GSR, GSS, GSTK1, GSTM3, GSTO1, GSTO2, GSTP1, GSTT1, GTF2A1, GTF2E2, GTF2F1, GTF2I, GTF3C1, GTF3C2, GTF3C3

Column: 41467_2018_5853_MOESM4_ESM.xlsx-4_426_potential_PPI-Unnamed_35
Caption: were aligned, normalized, and analyzed with standard statistical methods. We found a total of **2**  Supplementary Data 1
Genes (42): GTF3C6, GTPBP4, GTPBP8, GUSB, GXYLT1, GZMB, GZMM, H1-0, H1-10, H2AX, H2AZ2, H2BC12L, HABP4, HADHA, HADHB, HAL, HAO2, HAP1, HAPLN3, HARS2, HAT1, HAUS1, HAUS2, HAVCR2, HAX1, HBB, HBD, HBE1, HBEGF, HBG1, HBG2, HBM, HBQ1, HBZ, HCFC1, HCFC2, HCK, HDAC1, HDAC10, LAMTOR5, MACROH2A1, MTG2

Column: 41467_2018_5853_MOESM4_ESM.xlsx-4_426_potential_PPI-Unnamed_36
Caption: were aligned, normalized, and analyzed with standard statistical methods. We found a total of **2**  Supplementary Data 1
Genes (41): H1-2, H1-3, H1-4, H1-5, H1-6, H2AC1, H2AC21, H2AC7, H2BC11, H2BC12, H2BC3, H2BC5, HDAC2, HDAC3, HDAC4, HDAC5, HDAC6, HDAC7, HDAC9, HDGF, HDLBP, HEATR5A, HECW2, HELLS, HEMGN, HERC5, HES1, HESX1, HEXIM1, HEY2, HFE, HGF, HGFAC, HGS, HIF1A, HINT1, HIP1R, HIPK1, HIPK3, HIPK4, PUDP

Column: 41467_2018_5853_MOESM4_ESM.xlsx-4_426_potential_PPI-Unnamed_37
Caption: were aligned, normalized, and analyzed with standard statistical methods. We found a total of **2**  Supplementary Data 1
Genes (43): H2BC18, H2BC21, H3-4, H3-7, HIVEP1, HIVEP2, HK1, HK2, HLA-B, HLA-C, HLA-DPA1, HLA-DQB2, HLA-DRA, HLA-DRB1, HLA-DRB3, HLA-DRB4, HLA-DRB5, HLTF, HMBS, HMG20A, HMG20B, HMGA1, HMGB1, HMGB2, HMGCS2, HMGN1, HMMR, HMOX2, HNF1A, HNF4G, HNRNPA0, HNRNPA1, HNRNPA1L2, HNRNPA2B1, HNRNPA3, HNRNPAB, HNRNPC, HNRNPD, HNRNPF, HNRNPH1, HNRNPH2, JPT1, NSG2

Column: 41467_2018_5853_MOESM4_ESM.xlsx-4_426_potential_PPI-Unnamed_38
Caption: were aligned, normalized, and analyzed with standard statistical methods. We found a total of **2**  Supplementary Data 1
Genes (43): HNRNPDL, HNRNPH3, HNRNPK, HNRNPL, HNRNPM, HNRNPR, HNRNPU, HNRNPUL1, HNRNPUL2, HOMER1, HOXB5, HP, HPR, HRG, HRNR, HS3ST2, HS6ST2, HSD17B10, HSD17B3, HSD17B4, HSDL2, HSF1, HSF2, HSP90AA1, HSP90AB1, HSP90B1, HSPA1L, HSPA2, HSPA4, HSPA4L, HSPA5, HSPA6, HSPA8, HSPA9, HSPB1, HSPB2, HSPBP1, HSPD1, HSPE1, HSPG2, HSPH1, HTN3, RIDA

Column: 41467_2018_5853_MOESM4_ESM.xlsx-4_426_potential_PPI-Unnamed_39
Caption: were aligned, normalized, and analyzed with standard statistical methods. We found a total of **2**  Supplementary Data 1
Genes (45): HTR1E, HTR3A, HTR3C, HTR7, HTRA1, HTRA2, HTT, HUS1, HUWE1, HYAL1, HYAL2, HYI, HYOU1, IARS1, IBA57, IBTK, ICAM1, ICAM2, ICAM3, ID2, IDE, IDH3A, IDH3G, IDI1, IDS, IER2, IFI30, IFIT2, IFIT3, IFIT5, IFRD2, IFT57, IFT88, IGBP1, IGF1, IGF1R, IGF2, IGF2BP1, IGF2BP2, IGF2BP3, IGF2R, IGFBP1, IGFBP2, IGFBP3, MRPL58

Column: 41467_2018_5853_MOESM4_ESM.xlsx-4_426_potential_PPI-Unnamed_40
Caption: were aligned, normalized, and analyzed with standard statistical methods. We found a total of **2**  Supplementary Data 1
Genes (39): IGFBP4, IGFBP5, IGFBP6, IGFBP7, IGLL5, IGSF8, IKBKB, IKBKE, IKBKG, IL10, IL12A, IL12RB1, IL13RA2, IL16, IL17RC, IL18, IL18R1, IL1A, IL1B, IL1R1, IL1R2, IL32, IL36G, IL36R, IL4, IL9R, ILF2, ILF3, ILK, IMPDH2, INA, ING1, ING3, ING5, INHA, INHBE, INO80, INO80B, INPP5A

Column: 41467_2018_5853_MOESM4_ESM.xlsx-4_426_potential_PPI-Unnamed_41
Caption: were aligned, normalized, and analyzed with standard statistical methods. We found a total of **2**  Supplementary Data 1
Genes (45): INPPL1, INS, INSIG2, INSL5, INSL6, INSR, IPO4, IPO5, IPO7, IQCB1, IQGAP1, IRAK1, IRAK2, IRAK4, IRF3, IRF7, IRF9, IRS1, IRS2, IRS4, ISCA2, ISG15, ISG20, ISLR, ISOC1, ISOC2, ISY1, ISYNA1, ITCH, ITGA1, ITGA11, ITGA2, ITGA2B, ITGA3, ITGA4, ITGA5, ITGA6, ITGA7, ITGA8, ITGA9, ITGAL, ITGAM, ITGAV, ITGAX, ITGB1

Column: 41467_2018_5853_MOESM4_ESM.xlsx-4_426_potential_PPI-Unnamed_42
Caption: were aligned, normalized, and analyzed with standard statistical methods. We found a total of **2**  Supplementary Data 1
Genes (45): ITGB2, ITGB3, ITGB4, ITGB5, ITGB6, ITGB7, ITGB8, ITIH1, ITIH2, ITIH4, ITK, ITLN1, ITPA, IVL, IVNS1ABP, IWS1, JAG1, JAK2, JAK3, JMJD1C, JMJD7-PLA2G4B, JUN, JUP, KANK1, KANK2, KANK4, KARS1, KAT2A, KAT2B, KAT5, KAT7, KAT8, KBTBD4, KCNA10, KCNA5, KCNA6, KCNC4, KCND2, KCND3, KCNE3, KCNH2, KCNIP1, KCNJ10, KCNJ11, NMRK2

Column: 41467_2018_5853_MOESM4_ESM.xlsx-4_426_potential_PPI-Unnamed_43
Caption: were aligned, normalized, and analyzed with standard statistical methods. We found a total of **2**  Supplementary Data 1
Genes (44): BTBD8, CCAR2, CEP126, CEP162, ECPAS, KCNK15, KCNK3, KCNK9, KCNQ2, KCNQ4, KCNV2, KCTD15, KCTD9, KDM2A, KDR, KEAP1, KHDRBS1, KHDRBS2, KHSRP, KIAA0232, KIAA0408, KIAA0930, KIAA1191, KIAA2013, KIDINS220, KIF11, KIF15, KIF17, KIF1B, KIF1C, KIF22, KIF23, KIF2C, KIF5B, KIF7, KLC1, KLC2, KLC3, KLC4, MACF1, MYORG, PCLAF, TESPA1, VIRMA

Column: 41467_2018_5853_MOESM4_ESM.xlsx-4_426_potential_PPI-Unnamed_44
Caption: were aligned, normalized, and analyzed with standard statistical methods. We found a total of **2**  Supplementary Data 1
Genes (45): KLF11, KLHDC3, KLHL10, KLHL24, KLHL33, KLHL34, KLHL36, KLHL42, KLHL7, KLHL8, KLK13, KLK2, KLK3, KLK4, KLK6, KLKB1, KNG1, KPNA1, KPNA2, KPNB1, KPRP, KRAS, KRT1, KRT10, KRT14, KRT15, KRT16, KRT17, KRT18, KRT19, KRT2, KRT20, KRT31, KRT33A, KRT34, KRT40, KRT5, KRT6A, KRT6B, KRT6C, KRT78, KRT79, KRT8, KRT80, KRT81

Column: 41467_2018_5853_MOESM4_ESM.xlsx-4_426_potential_PPI-Unnamed_45
Caption: were aligned, normalized, and analyzed with standard statistical methods. We found a total of **2**  Supplementary Data 1
Genes (45): KRT83, KRT9, KRTAP10-3, KRTAP10-8, KRTAP5-9, KSR1, KSR2, KYNU, L1CAM, L3MBTL2, LACRT, LAGE3, LALBA, LAMA1, LAMA2, LAMA3, LAMA4, LAMA5, LAMB1, LAMB3, LAMP1, LAMP2, LANCL1, LARGE1, LARP1, LARP1B, LARP7, LARS1, LASP1, LBP, LCA5, LCAT, LCK, LCMT2, LCN1, LCN15, LCN2, LCP1, LCP2, LCT, LDB1, LDHA, LDHAL6A, LDHAL6B, POGLUT1

Column: 41467_2018_5853_MOESM4_ESM.xlsx-4_426_potential_PPI-Unnamed_46
Caption: were aligned, normalized, and analyzed with standard statistical methods. We found a total of **2**  Supplementary Data 1
Genes (35): CNMD, LDHB, LDHC, LDLR, LEMD3, LEP, LETM2, LETMD1, LGALS1, LGALS13, LGALS2, LGALS3, LGALS3BP, LGALS8, LGALS9, LGALS9C, LGR4, LIG4, LIMA1, LIMK1, LIMK2, LIN9, LIPC, LIPG, LIPT1, LITAF, LMAN1, LMNA, LMNB1, LMO7, LMOD1, LMX1B, LNX1, LNX2, P3H3

Column: 41467_2018_5853_MOESM4_ESM.xlsx-4_426_potential_PPI-Unnamed_47
Caption: were aligned, normalized, and analyzed with standard statistical methods. We found a total of **2**  Supplementary Data 1
Genes (42): IRAG2, LONP1, LONRF3, LOX, LOXL1, LOXL3, LPA, LPAR1, LPAR4, LPGAT1, LPP, LPXN, LRBA, LRFN4, LRG1, LRIF1, LRP1, LRP1B, LRP2, LRP5, LRP6, LRP8, LRPPRC, LRRC28, LRRC32, LRRC39, LRRC4, LRRC40, LRRC42, LRRC4C, LRRC56, LRRC59, LRRC7, LRRK1, LRRK2, LRRN2, LSM12, LSP1, LTA, NRROS, PIDD1, PLPPR4

Column: 41467_2018_5853_MOESM4_ESM.xlsx-4_426_potential_PPI-Unnamed_48
Caption: were aligned, normalized, and analyzed with standard statistical methods. We found a total of **2**  Supplementary Data 1
Genes (44): LTA4H, LTBP1, LTBP4, LTV1, LUC7L2, LUC7L3, LUM, LUZP4, LY6G5B, LYN, LYPD1, LYPLA1, LYPLA2, LYST, LYZ, LYZL1, LYZL2, LZTS2, M6PR, MACF1, MACROD1, MAD1L1, MAD2L1, MADCAM1, MADD, MAEL, MAFG, MAG, MAGEA10, MAGEB2, MAGED2, MAGI1, MAGOH, MAL2, MALSU1, MAN2A2, MANSC1, MAOA, MAP1A, MAP1B, MAP1LC3A, MAP1LC3B, MAP1S, MAP2

Column: 41467_2018_5853_MOESM4_ESM.xlsx-4_426_potential_PPI-Unnamed_49
Caption: were aligned, normalized, and analyzed with standard statistical methods. We found a total of **2**  Supplementary Data 1
Genes (44): MAP2K1, MAP2K2, MAP2K5, MAP3K1, MAP3K10, MAP3K14, MAP3K2, MAP3K3, MAP3K4, MAP3K5, MAP3K7, MAP3K8, MAP4, MAP4K1, MAP6, MAP7D1, MAPK1, MAPK10, MAPK13, MAPK14, MAPK15, MAPK3, MAPK6, MAPK7, MAPK8, MAPK8IP2, MAPK9, MAPKAPK2, MAPKAPK3, MAPRE1, MAPRE2, MAPT, MARCHF2, MARCHF8, MARCKS, MARCKSL1, MARK1, MARK2, MARK3, MARK4, MARS2, MAS1, TAB1, TAB2

Column: 41467_2018_5853_MOESM4_ESM.xlsx-4_426_potential_PPI-Unnamed_50
Caption: were aligned, normalized, and analyzed with standard statistical methods. We found a total of **2**  Supplementary Data 1
Genes (45): MASP1, MAST1, MAT2A, MAT2B, MATN2, MATN3, MATR3, MAVS, MAX, MBD3, MBNL1, MBNL2, MBOAT7, MBTD1, MC4R, MCAT, MCC, MCCC2, MCF2, MCFD2, MCL1, MCM2, MCM3, MCM5, MCM6, MCM7, MCM8, MDC1, MDH1, MDH2, MDK, MDM2, MDM4, MDN1, MED10, MED13, MED19, MED20, MED22, MED23, MED26, MED27, MED29, MED4, MED8

Column: 41467_2018_5853_MOESM4_ESM.xlsx-4_426_potential_PPI-Unnamed_51
Caption: were aligned, normalized, and analyzed with standard statistical methods. We found a total of **2**  Supplementary Data 1
Genes (45): KMT2E, MED9, MEF2A, MEF2C, MEIS2, MEN1, MEOX2, MEP1A, MEP1B, MEPCE, MEPE, MET, METAP2, METRN, METRNL, METTL1, METTL17, METTL18, METTL21A, METTL23, METTL8, MEX3B, MEX3C, MFAP5, MFHAS1, MGMT, MIA, MIA3, MICAL1, MICAL3, MICU1, MID1, MID2, MIF, MINK1, MIS12, MITF, MKKS, MKNK1, MKNK2, MLF1, MLH1, MRTFA, OGA, SLC60A1

Column: 41467_2018_5853_MOESM4_ESM.xlsx-4_426_potential_PPI-Unnamed_52
Caption: were aligned, normalized, and analyzed with standard statistical methods. We found a total of **2**  Supplementary Data 1
Genes (45): AFDN, MLLT3, MLST8, MME, MMGT1, MMP1, MMP10, MMP14, MMP2, MMP3, MMP7, MMP9, MOB4, MOCOS, MOCS3, MORC4, MORF4L1, MORF4L2, MOV10, MPDU1, MPDZ, MPG, MPHOSPH8, MPHOSPH9, MPO, MPP1, MPPE1, MPPED1, MPRIP, MPST, MPZL1, MRPL1, MRPL10, MRPL11, MRPL13, MRPL15, MRPL16, MRPL18, MRPL19, MRPL21, MRPL22, MRPL23, MRPL24, MRPL27, MRPL57

Column: 41467_2018_5853_MOESM4_ESM.xlsx-4_426_potential_PPI-Unnamed_53
Caption: were aligned, normalized, and analyzed with standard statistical methods. We found a total of **2**  Supplementary Data 1
Genes (45): MRPL28, MRPL3, MRPL32, MRPL35, MRPL37, MRPL38, MRPL39, MRPL4, MRPL43, MRPL44, MRPL45, MRPL46, MRPL47, MRPL48, MRPL50, MRPL52, MRPL9, MRPS10, MRPS15, MRPS18A, MRPS18B, MRPS18C, MRPS2, MRPS22, MRPS23, MRPS24, MRPS27, MRPS28, MRPS30, MRPS31, MRPS34, MRPS35, MRPS5, MRPS6, MRPS7, MRPS9, MRTO4, MSI2, MSL2, MSN, MSRB3, MST1R, MT1F, MT1G, MT2A

Column: 41467_2018_5853_MOESM4_ESM.xlsx-4_426_potential_PPI-Unnamed_54
Caption: were aligned, normalized, and analyzed with standard statistical methods. We found a total of **2**  Supplementary Data 1
Genes (45): MTA1, MTA3, MTAP, MTCH2, MTERF3, MTFR1, MTG1, MTHFD1L, MTMR14, MTMR2, MTMR4, MTNR1A, MTNR1B, MTO1, MTOR, MTTP, MUC1, MUC7, MVD, MVK, MVP, MX1, MXD4, MYB, MYBPC3, MYC, MYCBP, MYCBP2, MYD88, MYEF2, MYH10, MYH11, MYH13, MYH15, MYH2, MYH3, MYH4, MYH7, MYH7B, MYH9, MYL1, MYL12A, MYL12B, MYL2, MYL3

Column: 41467_2018_5853_MOESM4_ESM.xlsx-4_426_potential_PPI-Unnamed_55
Caption: were aligned, normalized, and analyzed with standard statistical methods. We found a total of **2**  Supplementary Data 1
Genes (45): HEMK2, ICE2, MYL4, MYL6, MYLK2, MYO18A, MYO18B, MYO19, MYO1C, MYO1E, MYO1G, MYO5C, MYO6, MYOC, MYOF, MYOZ1, MYOZ2, MZT1, N4BP2L2, NAA15, NAB1, NAB2, NACA, NADK, NAGK, NAMPT, NANP, NAP1L1, NAP1L4, NAPA, NAPG, NAPRT, NAPSA, NARS1, NARS2, NAT10, NBEAL1, NBEAL2, NCALD, NCAM1, NCAN, NCAPD2, NCAPD3, NCAPG2, NCAPH2

Column: 41467_2018_5853_MOESM4_ESM.xlsx-4_426_potential_PPI-Unnamed_56
Caption: were aligned, normalized, and analyzed with standard statistical methods. We found a total of **2**  Supplementary Data 1
Genes (44): NCBP1, NCCRP1, NCDN, NCF1, NCF2, NCK1, NCKAP1, NCOA1, NCOA5, NCOA6, NCOR1, NCOR2, NCR1, NCSTN, NDE1, NDN, NDRG1, NDRG2, NDUFA2, NDUFA5, NDUFA9, NDUFAF5, NDUFB11, NDUFS3, NDUFS7, NDUFV1, NDUFV2, NEB, NEBL, NECAP2, NEDD1, NEDD4L, NEDD8, NEFL, NEFM, NELL1, NES, NEU4, NEXN, NF2, NFATC1, NFATC2, NFATC3, NUCLEOLIN

Column: 41467_2018_5853_MOESM4_ESM.xlsx-4_426_potential_PPI-Unnamed_57
Caption: were aligned, normalized, and analyzed with standard statistical methods. We found a total of **2**  Supplementary Data 1
Genes (44): NFATC4, NFKB1, NFKB2, NFKBIA, NFKBIB, NFKBIE, NFS1, NFX1, NFYA, NFYB, NFYC, NGF, NGRN, NHLRC1, NHP2, NID1, NID2, NIF3L1, NIPSNAP1, NIPSNAP3A, NIT2, NKD2, NKRF, NLGN3, NLRP1, NLRP12, NLRP2, NLRP5, NLRX1, NMD3, NME1, NMI, NMNAT3, NMT1, NNT, NOA1, NOC4L, NOD2, NOLC1, NOM1, NOMO1, NONO, NOP56, SNU13

Column: 41467_2018_5853_MOESM4_ESM.xlsx-4_426_potential_PPI-Unnamed_58
Caption: were aligned, normalized, and analyzed with standard statistical methods. We found a total of **2**  Supplementary Data 1
Genes (43): NOP58, NOS1AP, NOS2, NOS3, NOTCH2, NOTCH3, NOX5, NOXA1, NPAS1, NPAT, NPB, NPEPPS, NPHP1, NPHP4, NPLOC4, NPM1, NQO1, NR0B2, NR1D2, NR1H2, NR1H4, NR2F2, NR3C1, NR4A1, NR5A1, NRAP, NRIP1, NRK, NRSN2, NSL1, NSMAF, NSUN4, NSUN5, NT5DC1, NT5E, NTF3, NTN4, NTPCR, NTRK1, NUCB1, NUDC, NUDT19, NUDT21

Column: 41467_2018_5853_MOESM4_ESM.xlsx-4_426_potential_PPI-Unnamed_59
Caption: were aligned, normalized, and analyzed with standard statistical methods. We found a total of **2**  Supplementary Data 1
Genes (44): NUFIP1, NUMA1, NUP133, NUP155, NUP205, NUP210, NUP214, NUP50, NUP62, NUP85, NUP98, NUS1, NUTF2, NXF1, NXPH2, NYX, OAZ3, OBSL1, OFD1, OGDH, OLA1, OLFM4, OPA1, OPCML, OPTN, ORM1, OS9, OSBP2, OSBPL3, OSBPL8, OSGEP, OSMR, OSTF1, OTUB1, OTUD4, OTX1, OXCT1, OXCT2, OXNAD1, OXSR1, OXT, P2RX7, P2RY12, P2RY14

Column: 41467_2018_5853_MOESM4_ESM.xlsx-4_426_potential_PPI-Unnamed_60
Caption: were aligned, normalized, and analyzed with standard statistical methods. We found a total of **2**  Supplementary Data 1
Genes (45): P4HA2, P4HA3, P4HB, PA2G4, PABPC1, PABPC4, PABPN1, PACRG, PACRGL, PACS2, PACSIN1, PACSIN2, PACSIN3, PAEP, PAF1, PAFAH1B1, PAFAH1B2, PAFAH1B3, PAICS, PAIP1, PAIP2, PAIP2B, PAK1, PAK2, PAK4, PAK5, PAK6, PALLD, PAN2, PANK1, PANK2, PAPOLA, PAPPA, PAPSS2, PARD3, PARD6A, PARD6B, PARD6G, PARK7, PARP1, PARP2, PARVA, PARVB, PARVG, PRKN

Column: 41467_2018_5853_MOESM4_ESM.xlsx-4_426_potential_PPI-Unnamed_61
Caption: were aligned, normalized, and analyzed with standard statistical methods. We found a total of **2**  Supplementary Data 1
Genes (45): PAWR, PAX6, PAXIP1, PBK, PCBD1, PCBP1, PCBP2, PCDHA10, PCDHA12, PCDHA4, PCDHAC2, PCDHB11, PCDHGA5, PCDHGB4, PCGF1, PCGF5, PCK1, PCK2, PCM1, PCMT1, PCNA, PCNT, PCOLCE, PCSK4, PCSK6, PCSK7, PCYT1A, PCYT1B, PDAP1, PDC, PDCD10, PDCD11, PDCD4, PDCD5, PDCD6, PDCD6IP, PDE1A, PDE3A, PDE4B, PDE4DIP, PDF, PDGFA, PDGFB, PDHA1, PDHB

Column: 41467_2018_5853_MOESM4_ESM.xlsx-4_426_potential_PPI-Unnamed_62
Caption: were aligned, normalized, and analyzed with standard statistical methods. We found a total of **2**  Supplementary Data 1
Genes (45): PDIA2, PDIA3, PDIA4, PDIA6, PDK3, PDLIM1, PDLIM5, PDLIM7, PDPK1, PDPR, PDXK, PEBP1, PECAM1, PEF1, PELI2, PELP1, PEMT, PEPD, PEX14, PEX5, PF4, PFAS, PFDN1, PFDN4, PFDN5, PFKFB2, PFKL, PFKP, PFN1, PFN2, PGAM1, PGAM2, PGAM4, PGAM5, PGD, PGK1, PGK2, PGLYRP1, PGM1, PGM2, PGM2L1, PGM5, PGPEP1, PGR, PHACTR2

Column: 41467_2018_5853_MOESM4_ESM.xlsx-4_426_potential_PPI-Unnamed_63
Caption: were aligned, normalized, and analyzed with standard statistical methods. We found a total of **2**  Supplementary Data 1
Genes (45): PHACTR3, PHACTR4, PHB1, PHB2, PHC1, PHF3, PHF5A, PHF8, PHGDH, PHKG2, PHLDB2, PHOSPHO1, PHRF1, PHYHIP, PI16, PI4KA, PIAS1, PIAS4, PICALM, PIGA, PIK3C2B, PIK3C3, PIK3CA, PIK3CG, PIK3R1, PIK3R2, PIK3R3, PIN1, PINK1, PINX1, PIP4K2A, PIP5K1B, PIP5K1C, PIR, PITPNB, PITPNC1, PITX2, PIWIL1, PKD1, PKM, PKN1, PKN3, PKP1, PKP2, PKP4

Column: 41467_2018_5853_MOESM4_ESM.xlsx-4_426_potential_PPI-Unnamed_64
Caption: were aligned, normalized, and analyzed with standard statistical methods. We found a total of **2**  Supplementary Data 1
Genes (45): PLA2G10, PLA2G2A, PLA2G4A, PLA2R1, PLAT, PLAU, PLAUR, PLCB3, PLCG1, PLCG2, PLCZ1, PLD1, PLD2, PLD3, PLEC, PLEK, PLEKHG5, PLEKHG6, PLG, PLGRKT, PLIN2, PLK1, PLOD1, PLOD2, PLOD3, PLP2, PLS3, PLSCR1, PLSCR4, PLTP, PLXNB1, PMP2, PMPCB, PNKP, PNMA1, PNMA2, PNMA5, PNN, PNO1, PNP, PNPLA2, PNPLA5, PNPT1, PODN, POF1B

Column: 41467_2018_5853_MOESM4_ESM.xlsx-4_426_potential_PPI-Unnamed_65
Caption: were aligned, normalized, and analyzed with standard statistical methods. We found a total of **2**  Supplementary Data 1
Genes (43): POFUT1, POGZ, POLA1, POLDIP3, POLE, POLE3, POLH, POLL, POLR1A, POLR1B, POLR1C, POLR2A, POLR2B, POLR2C, POLR3D, POLR3H, POMP, PON1, PON2, POT1, POTEC, POTEF, POU2F1, POU2F2, POU5F1, PPA1, PPARG, PPEF1, PPFIBP1, PPHLN1, PPIA, PPIAL4G, PPIB, PPID, PPIH, PPIL1, PPIL3, PPL, PPM1A, PPM1B, PPM1D, PPM1E, PPM1G

Column: 41467_2018_5853_MOESM4_ESM.xlsx-4_426_potential_PPI-Unnamed_66
Caption: were aligned, normalized, and analyzed with standard statistical methods. We found a total of **2**  Supplementary Data 1
Genes (45): PPM1H, PPM1K, PPME1, PPP1CA, PPP1CB, PPP1CC, PPP1R12A, PPP1R12B, PPP1R14A, PPP1R15A, PPP1R18, PPP1R2, PPP1R3D, PPP1R8, PPP2CA, PPP2R1A, PPP2R1B, PPP2R2A, PPP2R2B, PPP2R2C, PPP2R5E, PPP3CA, PPP3R1, PPP4R1, PPP4R4, PPP5C, PPT1, PPTC7, PRADC1, PRAM1, PRAMEF17, PRAP1, PRCC, PRCP, PRDM1, PRDM10, PRDX1, PRDX2, PRDX3, PRDX4, PRDX5, PRDX6, PRELP, PREP, PRG3

Column: 41467_2018_5853_MOESM4_ESM.xlsx-4_426_potential_PPI-Unnamed_67
Caption: were aligned, normalized, and analyzed with standard statistical methods. We found a total of **2**  Supplementary Data 1
Genes (44): PLPBP, PRICKLE3, PRIM2, PRKAA1, PRKACA, PRKACB, PRKACG, PRKAG1, PRKAR1B, PRKAR2A, PRKAR2B, PRKCA, PRKCB, PRKCD, PRKCE, PRKCG, PRKCH, PRKCI, PRKCQ, PRKCSH, PRKCZ, PRKD1, PRKDC, PRKG1, PRLR, PRMT1, PRMT2, PRMT3, PRMT5, PRMT8, PRNP, PROC, PRODH, PROM1, PROP1, PROS1, PROZ, PRPF18, PRPF19, PRPF31, PRPF4, PRPF40A, PRPF8, THAP12

Column: 41467_2018_5853_MOESM4_ESM.xlsx-4_426_potential_PPI-Unnamed_68
Caption: were aligned, normalized, and analyzed with standard statistical methods. We found a total of **2**  Supplementary Data 1
Genes (45): PRPH, PRPS2, PRR13, PRR14L, PRR5, PRRC1, PRRC2A, PRSS1, PRSS2, PRSS23, PRSS3, PRSS50, PRTN3, PRUNE2, PRX, PSAT1, PSEN1, PSG1, PSG3, PSIP1, PSMA1, PSMA2, PSMA3, PSMA4, PSMA5, PSMA6, PSMA7, PSMA8, PSMB1, PSMB2, PSMB3, PSMB4, PSMB5, PSMB7, PSMB8, PSMC2, PSMC4, PSMC5, PSMC6, PSMD1, PSMD11, PSMD13, PSMD14, PSMD2, PSMD3

Column: 41467_2018_5853_MOESM4_ESM.xlsx-4_426_potential_PPI-Unnamed_69
Caption: were aligned, normalized, and analyzed with standard statistical methods. We found a total of **2**  Supplementary Data 1
Genes (45): PSMD4, PSMD5, PSMD6, PSMD7, PSMD9, PSME1, PSME3, PSMG1, PSMG2, PSTPIP1, PSTPIP2, PTBP1, PTBP3, PTCD1, PTCD3, PTCH1, PTEN, PTGDS, PTGES3, PTGIR, PTGR1, PTGS1, PTGS2, PTK2, PTK2B, PTMA, PTMS, PTN, PTP4A1, PTPDC1, PTPN1, PTPN11, PTPN12, PTPN13, PTPN14, PTPN2, PTPN3, PTPN4, PTPN5, PTPN6, PTPN9, PTPRA, PTPRC, PTPRCAP, PTPRK

Column: 41467_2018_5853_MOESM4_ESM.xlsx-4_426_potential_PPI-Unnamed_70
Caption: were aligned, normalized, and analyzed with standard statistical methods. We found a total of **2**  Supplementary Data 1
Genes (44): CAVIN1, PTPRN, PTPRN2, PTPRO, PTPRS, PTTG1, PTX3, PUF60, PURA, PUS1, PUS7, PUSL1, PVR, PWP1, PXN, PYHIN1, PZP, QDPR, QKI, QRICH1, QRICH2, QTRT1, RAB10, RAB11A, RAB11B, RAB11FIP1, RAB11FIP2, RAB14, RAB1A, RAB1B, RAB29, RAB2A, RAB34, RAB35, RAB3A, RAB4A, RAB5A, RAB5B, RAB5C, RAB6B, RAB7A, RAB8B, RABAC1, RABGEF1

Column: 41467_2018_5853_MOESM4_ESM.xlsx-4_426_potential_PPI-Unnamed_71
Caption: were aligned, normalized, and analyzed with standard statistical methods. We found a total of **2**  Supplementary Data 1
Genes (45): RABGGTA, RAC1, RAC2, RAC3, RAD21, RAD23A, RAD23B, RAD50, RAD51, RAD52, RAE1, RAF1, RAI14, RALGAPB, RALGPS2, RALY, RAN, RANBP1, RANBP10, RANBP2, RANBP9, RAP1A, RAP1B, RAP1GAP, RAP1GAP2, RAP1GDS1, RAP2A, RAP2B, RAPGEF2, RAPGEF6, RAPSN, RARA, RARS1, RASA1, RASAL3, RASGEF1B, RASL10B, RASSF1, RASSF2, RASSF7, RAVER1, RB1, RBBP4, RBBP5, RBBP6

Column: 41467_2018_5853_MOESM4_ESM.xlsx-4_426_potential_PPI-Unnamed_72
Caption: were aligned, normalized, and analyzed with standard statistical methods. We found a total of **2**  Supplementary Data 1
Genes (44): COP1, RBL1, RBM12, RBM12B, RBM14, RBM18, RBM22, RBM25, RBM26, RBM27, RBM3, RBM39, RBM4, RBM48, RBM5, RBM6, RBM7, RBM8A, RBMS1, RBMS2, RBMX, RBPMS, RBX1, RC3H1, RCC2, RCCD1, RCHY1, RCN1, RCN2, RDX, RECQL5, REEP1, REEP5, REEP6, REG3A, REL, RELA, RELB, REM1, REPS2, RERE, RETN, REXO2, RFC4

Column: 41467_2018_5853_MOESM4_ESM.xlsx-4_426_potential_PPI-Unnamed_73
Caption: were aligned, normalized, and analyzed with standard statistical methods. We found a total of **2**  Supplementary Data 1
Genes (42): RFWD3, RFX1, RGCC, RGS2, RGS20, RGS3, RHEB, RHOA, RHOF, RHOT2, RHOU, RIBC2, RIC3, RICTOR, RIF1, RIMS4, RIN1, RIN3, RIOK2, RIPK1, RIPK2, RIPK3, RIPK4, RIT2, RMND5B, RNASE3, RNASEH2C, RND3, RNF10, RNF14, RNF146, RNF168, RNF2, RNF207, RNF25, RNF32, RNF34, RNF40, RNH1, RNPS1, ROBO3, ROCK1

Column: 41467_2018_5853_MOESM4_ESM.xlsx-4_426_potential_PPI-Unnamed_74
Caption: were aligned, normalized, and analyzed with standard statistical methods. We found a total of **2**  Supplementary Data 1
Genes (44): RPA1, RPA2, RPA3, RPAP1, RPAP3, RPE65, RPGR, RPL10, RPL10A, RPL10L, RPL11, RPL12, RPL13, RPL13A, RPL14, RPL15, RPL17, RPL18, RPL18A, RPL19, RPL21, RPL22, RPL23, RPL23A, RPL24, RPL26, RPL27A, RPL28, RPL29, RPL3, RPL30, RPL31, RPL34, RPL35, RPL36, RPL38, RPL4, RPL5, RPL6, RPL7, RPL7A, RPL8, RPL9, RPLP0
